Paper: PMC9305853
Gene lists read by software from the paper's tables and supplementary files (Rummagene). Names were converted to human gene symbols, whatever the organism studied; row order is not kept.

Column: MRD-89-175-s002.xlsx-Supplemental_Table_S2-DEG_Symbol
Caption: read mapping rate per library. Sequencing statistics for individual libraries are given in Table **S1**  Supporting information  Click here for additional data file
Genes (2170): AASS, ABAT, ABCA12, ABCA7, ABCB9, ABCC2, ABCC5, ABCD3, ABHD18, ABHD2, ABLIM1, ABRACL, ACACA, ACADSB, ACAP1, ACER2, ACO1, ACOT6, ACOT7, ACP3, ACP4, ACP5, ACP6, ACSBG1, ACSF2, ACSL3, ACSS1, ACSS2, ACSS3, ACTA1, ACTN1, ACTR3B, ACVR2B, ADA, ADAM8, ADAM9, ADAMTS13, ADAMTS5, ADAMTS9, ADAMTSL2, ADAMTSL4, ADAP2, ADAT2, ADCY6, ADD1, ADGRA3, ADGRL3, ADM, ADM5, ADORA2A, AEN, AFAP1L1, AFF2, AFMID, AGK, AGPAT3, AGPAT5, AGR2, AHSG, AICDA, AIF1, AK3, AKAP6, AKAP7, AKR1A1, ALAS2, ALCAM, ALDH1B1, ALDH1L2, ALDH3B1, ALDH5A1, ALDH9A1, ALK, ALKAL2, ALKBH5, ALOX12, ALPK1, ALPK2, ALPK3, ALS2CL, AMACR, AMER1, AMER2, AMIGO2, AMOT, AMOTL2, AMPH, AMT, ANK3, ANKH, ANKLE1, ANKRD13D, ANKRD22, ANKRD29, ANKRD33B, ANKRD44, ANKRD6, ANKRD9, ANKS1B, ANO1, ANO10, ANO5, ANO9, ANOS1, ANP32A, ANXA1, ANXA2, ANXA3, ANXA8, ANXA9, AOAH, AOC2, AP1S3, APMAP, APOB, APOBR, APOC2, APOLD1, APOM, APP, AQP9, ARAP1, ARAP2, ARG1, ARG2, ARHGAP21, ARHGAP22, ARHGAP24, ARHGAP27, ARHGAP28, ARHGAP29, ARHGAP32, ARHGAP36, ARHGAP9, ARHGEF10, ARHGEF15, ARHGEF37, ARHGEF40, ARHGEF5, ARHGEF6, ARID3B, ARID5B, ARL14, ARL14EPL, ARL16, ARL5A, ARL8A, ARMC3, ARRB1, ARRDC3, ARRDC4, ARSA, ARVCF, AS3MT, ASAP3, ASB4, ASF1B, ASIC1, ASIP, ASL, ASNSD1, ASPG, ASPNAT, ASS1, ATF7, ATG16L2, ATG2A, ATG9B, ATN1, ATOSA, ATOSB, ATP10D, ATP11A, ATP12A, ATP13A3, ATP1B3, ATP2C2, ATP6V1C2, ATP6V1G1, ATP7B, ATP8B1, ATP9A, ATXN1, AXDND1, AXIN2, B3GALT2, B3GLCT, B3GNT3, B3GNT7, B3GNT8, BAD, BAIAP2, BAIAP2L1, BAMBI, BANK1, BASP1, BBOX1, BBS9, BCAM, BCAN, BCAS3, BCAS4, BCL11A, BCL2L1, BCL2L11, BCL2L14, BCL6, BCL9L, BDNF, BEX4, BHLHA15, BHLHA9, BHLHE40, BICC1, BICDL1, BICDL2, BICRA, BIN2, BLTP3B, BMAL2, BMF, BMP4, BMPR1B, BNC2, BNIPL, BORA, BORCS7, BPGM, BPI, BRINP1, BRSK2, BRWD3, BSPRY, BTBD2, BTBD3, BTG1, BTK, BTN1A1, C1GALT1, C2CD4C, C3AR1, C5AR2, CA8, CACNA1I, CACNA2D1, CACNA2D3, CACNA2D4, CACNB2, CACNG6, CADM1, CADM4, CALCOCO1, CALCOCO2, CALM1, CAMK1G, CAMK2G, CAMKK1, CAMKK2, CAPN10, CAPN8, CAPRIN2, CARD6, CARNMT1, CASP8, CASQ2, CASR, CASS4, CAST, CASZ1, CAV1, CAV2, CAVIN3, CBFA2T2, CBL, CBS, CCBE1, CCDC102A, CCDC112, CCDC134, CCDC15, CCDC24, CCDC33, CCDC51, CCDC82, CCDC85C, CCDC86, CCDC88B, CCIN, CCN1, CCNA2, CCNB3, CCND1, CCND2, CCNE1, CCNE2, CCNG2, CCNI, CCS, CCSER1, CCSER2, CD109, CD247, CD276, CD2AP, CD44, CD47, CD59, CD86, CD9, CD99, CDA, CDC14A, CDC26, CDC42EP4, CDC50B, CDH24, CDH3, CDH9, CDK18, CDK2AP1, CDK5R1, CDKL5, CDKN1A, CDKN1C, CDO1, CELF2, CELSR2, CEMIP, CENPL, CEP126, CEP131, CEP170B, CEP250, CEP78, CEP85L, CERK, CERS3, CERS4, CERS6, CES3, CFAP54, CHAC1, CHD3, CHD6, CHD7, CHDH, CHIC1, CHKA, CHMP4C, CHRD, CHRM3, CHRM4, CHRNA3, CHRNA4, CHRNE, CHST12, CIB2, CITED1, CITED2, CITED4, CKMT1A, CLCA2, CLCN4, CLDN1, CLDN3, CLDN4, CLDN8, CLDND1, CLIC4, CLMN, CLMP, CLN5, CLN8, CLSTN1, CLU, CMKLR2, CNKSR2, CNN1, CNN2, CNNM2, CNNM4, CNP, CNPY4, CNR2, CNTNAP2, COA7, COBL, COL11A1, COL17A1, COL21A1, COL23A1, COL26A1, COL27A1, COL4A1, COL4A2, COL4A5, COL9A1, COL9A2, COLGALT2, COPZ2, CORO1B, CPE, CPEB2, CPEB4, CPLX1, CPM, CPN1, CPNE8, CPT1C, CRABP2, CRACDL, CREB3L2, CRHR1, CRIPTO, CRISPLD2, CROCC2, CRYBG1, CRYL1, CSRP1, CT55, CTBS, CTDSPL, CTIF, CTNNAL1, CTPS1, CTSB, CTSC, CTSD, CTSF, CTSV, CTSZ, CTTNBP2NL, CUL7, CUX1, CXCL12, CXCL16, CXXC4, CYB5A, CYB5B, CYP11A1, CYP17A1, CYP19A1, CYP26A1, CYP2R1, CYP39A1, CYP51A1, CYTH2, DAB2, DACT1, DACT2, DACT3, DAPK2, DAPK3, DAPL1, DAPP1, DARS2, DBNDD1, DBNDD2, DBP, DCAF11, DCAF6, DCTPP1, DDAH2, DDHD2, DDI2, DDIT3, DDIT4, DDR2, DDX39A, DECR1, DECR2, DEF6, DENND11, DENND2A, DENND2B, DENND5A, DENR, DEPDC4, DFFB, DGKD, DGKH, DHCR24, DHRS1, DHRS3, DHRS4, DHRS7, DIAPH1, DIAPH2, DIMT1, DIP2A, DIPK1B, DKC1, DKK1, DLG5, DLGAP3, DLGAP4, DLL1, DLL3, DLX2, DLX5, DLX6, DMD, DMRTB1, DMTF1, DNAAF1, DNAH11, DNAH6, DNAI7, DNAJA4, DNAJB5, DNAJC2, DNALI1, DNASE1, DNASE1L2, DND1, DNPEP, DOCK11, DOCK3, DOCK4, DOCK5, DOCK8, DOCK9, DOK4, DOK6, DOK7, DPP4, DPPA3, DPPA5, DPRX, DPYD, DPYSL3, DRAM1, DRAXIN, DSC1, DSC3, DSE, DSEL, DSG3, DSG4, DST, DTNBP1, DUSP4, DUSP5, DUSP7, DUSP9, DYNC1H1, DYNC1I1, DYNC2I1, DYNC2I2, DYNLL2, DYNLT3, DYRK1B, DYRK4, DZIP1L, EAF2, ECHDC2, ECI2, EDA, EDARADD, EED, EEF2K, EEIG2, EFCAB5, EFNA4, EFNA5, EFNB2, EFR3B, EGFLAM, EGLN1, EGR1, EHMT2, EID3, EIF2AK2, EIF4EBP2, ELAVL3, ELF4, ELF5, ELK3, ELL2, ELMO1, ELOVL3, ELOVL6, ELOVL7, EME1, EME2, EMILIN2, EML3, EMP1, EMP3, ENPP1, ENPP2, ENTPD5, ENTPD6, ENTPD8, EOMES, EPAS1, EPB41L4B, EPGN, EPHA1, EPHA7, EPHB2, EPHB4, EPHB6, EPHX3, EPN3, EPPK1, ERAP1, ERBB3, ERBB4, ERC1, ERCC6L, EREG, ERICH5, ERRFI1, ESRP1, ESRRB, ESRRG, ESYT2, ETS2, ETV1, ETV5, ETV7, EVPL, EXD3, EXOG, EXOSC3, EXTL1, F11R, F2, F3, FAAH, FABP3, FABP5, FADS2, FADS3, FADS6, FAHD2B, FAM107B, FAM111A, FAM114A1, FAM13A, FAM171A1, FAM171A2, FAM186B, FAM20C, FAM219A, FAM3D, FAM81A, FAM89A, FANCF, FARP2, FAS, FASN, FAXDC2, FBLIM1, FBN2, FBXL2, FBXL20, FBXL4, FBXL7, FBXO2, FBXO24, FBXO34, FBXO39, FBXO44, FBXO47, FBXO5, FBXW10B, FBXW2, FCER1G, FCGBP, FCHSD1, FECH, FEM1C, FER1L5, FERMT1, FERMT3, FES, FETUB, FEZ2, FGB, FGF10, FGF14, FGF17, FGFBP1, FGFR2, FGFRL1, FGGY, FGL2, FHIP1A, FHIT, FHL2, FILIP1L, FITM2, FKBP10, FKBP6, FLNA, FLNB, FLVCR2, FMN1, FMO4, FMOD, FN1, FOLR1, FOXA1, FOXA3, FOXJ3, FOXN3, FOXO1, FOXO3, FOXRED2, FREM1, FRMD3, FRMD4B, FRY, FRYL, FSBP, FSCN2, FSIP2, FUCA1, FUCA2, FUT1, FXYD6, FYB1, FZD10, FZD4, FZD6, GAB2, GABARAPL1, GABARAPL2, GABBR1, GABBR2, GABRD, GADD45A, GADD45B, GADD45G, GADD45GIP1, GAL3ST1, GALC, GALK1, GALNT10, GALNT11, GALNT4, GALNTL5, GAPDHS, GAR1, GARNL3, GAS2, GCHFR, GCLC, GCNT3, GCNT7, GDF11, GDF6, GDF9, GDI1, GDPD1, GDPD2, GFOD1, GFPT2, GFRA3, GGACT, GGT6, GIPC2, GJB5, GJB6, GKAP1, GLA, GLDN, GLI1, GLI2, GLIPR1, GLRX, GLRX2, GLRX5, GLT1D1, GLUD1, GMDS, GMIP, GMPR, GNA15, GNAI1, GNG11, GNG2, GNG4, GNG7, GNGT1, GNL1, GNL3, GNPTAB, GNRH2, GOLM1, GOLPH3L, GPAT3, GPATCH4, GPD1L, GPNMB, GPR137, GPR137B, GPR137C, GPR153, GPR17, GPR183, GPR21, GPR37, GPRC5A, GPRIN1, GPT2, GPX3, GPX6, GRAMD1B, GRAMD1C, GRAMD2B, GRAMD4, GRB7, GREB1, GREB1L, GRHL3, GRIN1, GRIN2B, GRINA, GRK7, GRM5, GRN, GRSF1, GSDMA, GSE1, GSN, GTF2A1L, GULP1, GUSB, GXYLT2, HABP2, HACD3, HAPLN3, HAS1, HBEGF, HCK, HDAC7, HEATR3, HEBP2, HECW2, HERC3, HERC5, HES1, HES6, HESX1, HEY1, HFE, HGH1, HGSNAT, HHEX, HHIP, HID1, HIGD1A, HINFP, HIP1, HIP1R, HIPK2, HIVEP1, HK3, HKDC1, HMGB1, HMGN4, HNF1B, HOMER2, HOXD3, HOXD9, HPCAL1, HPCAL4, HPDL, HPS6, HR, HSBP1, HSD11B2, HSD17B1, HSPA12B, HSPA1L, HSPA4L, HSPA6, HTR1E, HUNK, HYAL1, ICA1, ICAM3, ICOSLG, IDS, IFFO2, IFI35, IFIH1, IFNG, IFRD1, IFT43, IGDCC4, IGF1, IGF1R, IGF2, IGFBP3, IGFBP5, IGFBP7, IGSF11, IGSF23, IGSF5, IGSF8, IGSF9B, IHH, IL17B, IL1B, IL34, IL4I1, ILDR2, ILF2, IMPA1, IMPG2, INAFM2, INF2, ING2, INPP1, INPP5A, INSIG1, INSR, INSYN2A, INTS6L, IP6K3, IRAK3, IRF1, IRF5, IRF6, IRF7, IRS1, IRS2, IRX3, ISX, ISYNA1, ITGA10, ITGA2, ITGA3, ITGA6, ITGA9, ITGAV, ITGB5, ITIH5, ITPK1, ITPKA, ITPKB, ITPR1, ITPR3, ITPRID2, IVD, IVNS1ABP, JADE2, JDP2, JMJD1C, JPH1, JPH2, JUN, KALRN, KAT2B, KAZALD1, KAZN, KBTBD11, KCNA1, KCNA6, KCNAB2, KCNC4, KCNE3, KCNJ14, KCNJ15, KCNJ2, KCNK6, KCNQ4, KCNS2, KCTD1, KCTD12, KCTD17, KDM4B, KDM6B, KDM7A, KGD4, KIAA0040, KIAA0930, KIAA1217, KIDINS220, KIF3C, KIT, KITLG, KLB, KLF15, KLHDC8A, KLHL24, KLHL32, KLHL5, KLK4, KLRG2, KMT2D, KNDC1, KRABD3, KRR1, KRT19, KRT80, L1TD1, L3MBTL1, LAMA3, LAMA5, LAMB3, LARGE2, LARP1B, LARP7, LAS1L, LAT, LDB2, LDHD, LDLR, LDLRAD3, LFNG, LGALS3, LGI3, LGMN, LGR5, LHFPL2, LHFPL5, LIF, LIMA1, LIMK2, LIN28B, LIN7B, LIPE, LIPH, LITAF, LMBR1L, LMTK2, LNPEP, LNX1, LONP2, LOXL2, LPAR3, LPCAT1, LPCAT2, LPCAT3, LPCAT4, LPGAT1, LPIN1, LPL, LRATD1, LRCH1, LRIG2, LRIG3, LRP1, LRP10, LRP2BP, LRRC20, LRRC3, LRRC45, LRRC4B, LRRC72, LRRC8E, LRRFIP1, LRRTM2, LRTM2, LSS, LTK, LY6G6C, LY75, LYAR, LYL1, LYPLAL1, LZTS1, M6PR, MAB21L2, MAB21L3, MADD, MAFB, MAFF, MAGI2, MAGI3, MAML2, MAN1C1, MANBA, MAP1A, MAP1LC3A, MAP1LC3B, MAP2K6, MAP3K13, MAP3K21, MAP3K5, MAP3K8, MAP4K4, MAP6D1, MAPK12, MAPK13, MAPKBP1, MARCHF3, MARCHF8, MARK1, MASP2, MAST3, MAST4, MATCAP2, MBOAT2, MCAT, MCC, MCF2L2, MCOLN2, MCTP2, MCUB, MDK, ME3, MED22, MED23, MEF2C, MEIS2, MELTF, MEP1B, METAP1, METTL1, METTL8, MEX3B, MFAP5, MFGE8, MFSD11, MFSD2A, MFSD6, MFSD6L, MFSD8, MGAM2, MGAT2, MGAT4A, MGAT5B, MGLL, MGST1, MICAL2, MICALL1, MICALL2, MID1IP1, MIER2, MINDY1, MINDY3, MIOX, MISP3, MITF, MKKS, MMACHC, MME, MMP11, MMP13, MMP14, MMP15, MNMIP1, MOB1B, MOB3C, MOGAT1, MORC4, MORN5, MOSPD1, MPST, MRAP2, MRC2, MREG, MROH1, MROH6, MROH7, MRTFA, MRTO4, MSH5, MSN, MSRB3, MT-CO1, MT-ND4, MT-ND4L, MT1A, MTA3, MTARC2, MTCL2, MTHFD1L, MTHFR, MTMR10, MTMR11, MTMR2, MTMR7, MTMR8, MTR, MTURN, MUC20, MVP, MXD3, MXRA7, MXRA8, MYADM, MYBPC1, MYBPC2, MYBPC3, MYC, MYCN, MYH10, MYH11, MYH14, MYH9, MYL3, MYL4, MYL9, MYLIP, MYLK, MYO18B, MYO1A, MYO1B, MYO1D, MYO5B, MYOF, MYRIP, MYZAP, N4BP2L1, NAA11, NAALADL2, NAGA, NAGK, NANOS1, NAP1L5, NAPEPLD, NARS2, NATD1, NAV2, NAXD, NBEAL1, NCK2, NCMAP, NCOR2, NDFIP1, NDNF, NDRG1, NDRG2, NEDD9, NEIL3, NEK6, NEK8, NES, NEURL1, NEURL1B, NFAT5, NFATC1, NIBAN2, NICN1, NID2, NINL, NIPAL1, NIPAL2, NIPAL3, NKAIN2, NLRC3, NLRP1, NLRP14, NME5, NMT2, NOCT, NOP2, NOS2, NOTCH1, NOTCH3, NOX3, NOX4, NOX5, NOXA1, NPAS1, NPAS2, NPC1, NPC2, NPEPL1, NPHS1, NPM3, NPNT, NPR1, NPSR1, NPY1R, NR2E3, NR2F2, NR3C2, NR4A3, NRBP2, NRG1, NRG2, NRIP1, NRP1, NRXN1, NSMAF, NSMCE4A, NSUN7, NT5C3A, NT5DC1, NTMT1, NTN1, NTN5, NTNG1, NUCB2, NUDT16, NUDT4, NUPR1, ODAD3, OGFOD2, OPHN1, OPTN, ORC1, OSBPL10, OSBPL11, OSBPL3, OSBPL5, OSGIN2, OSMR, OSR2, OTUD5, OVOL2, P2RX1, P2RX4, P2RX6, P2RX7, P2RY1, P3H1, P3H2, P3H4, P4HA3, PABIR2, PACSIN3, PAFAH2, PAG1, PAH, PAIP2B, PAK1IP1, PAK3, PALD1, PALLD, PALM, PAM, PAOX, PAPLN, PAPPA, PARP1, PARP2, PARP3, PARP4, PBX3, PC, PCDH17, PCGF2, PCK2, PCMTD2, PCP4L1, PCSK1, PCSK5, PCSK6, PCYOX1, PCYOX1L, PDE10A, PDE11A, PDE3A, PDE3B, PDE6A, PDE7A, PDF, PDGFA, PDGFC, PDIA5, PDK1, PDK3, PDK4, PDLIM2, PDP1, PDPN, PDZD2, PDZK1, PDZK1IP1, PEA15, PEG10, PELI1, PELI3, PEMT, PEX11A, PFKFB2, PFKFB3, PFKFB4, PFKL, PGAP2, PGGHG, PGM1, PGM2, PGRMC1, PGRMC2, PHACTR1, PHACTR2, PHEX, PHF1, PHLDA3, PHLDB1, PHOSPHO1, PHOX2A, PHTF2, PI4K2A, PIF1, PIGH, PIGY, PIK3AP1, PIK3C2B, PIK3IP1, PIM1, PIM2, PINK1, PITHD1, PITPNA, PITPNM2, PIWIL2, PKD1, PKD1L2, PKD2, PKDCC, PKIB, PKIG, PKNOX2, PLA2G12B, PLA2G4F, PLA2G7, PLAAT3, PLAC1, PLAC9, PLB1, PLBD1, PLCB1, PLCL2, PLD1, PLD2, PLD6, PLEC, PLEK2, PLEKHA6, PLEKHA7, PLEKHD1, PLEKHF1, PLEKHG1, PLEKHG6, PLEKHO1, PLET1, PLIN2, PLK2, PLLP, PLOD1, PLPP1, PLPP2, PLPPR1, PLPPR5, PLS3, PLXNA3, PLXNA4, PMEPA1, PNLDC1, PNMA1, PNP, PNPLA3, PNRC1, PODXL, POF1B, POLN, POLR1G, POLR2A, POLR3G, POPDC1, POR, POU2AF3, PPARA, PPARD, PPARG, PPEF2, PPID, PPIE, PPIF, PPM1E, PPM1F, PPM1G, PPM1K, PPM1M, PPM1N, PPP1R12C, PPP1R14D, PPP1R18, PPP1R37, PPP1R3B, PPP1R3C, PPP1R3D, PPP1R9B, PPP2R2C, PPP2R5A, PPP3CB, PPT1, PRAG1, PRDM14, PRDX6, PRELID2, PRICKLE1, PRKCB, PRKCH, PRKCZ, PRKG1, PRKX, PRLR, PROCA1, PROSER2, PRPF19, PRPH, PRR19, PRRC2B, PRRT3, PRSS16, PRSS8, PRUNE1, PSCA, PSD3, PSIP1, PSORS1C2, PTCD3, PTCH1, PTCHD3, PTGER4, PTGES3L, PTGR3, PTGS2, PTH1R, PTK2B, PTK7, PTPN12, PTPRE, PTPRG, PTPRK, PUS3, PWWP3B, PXDC1, PXDN, PXMP4, PYGL, PYGM, PYURF, QDPR, QRICH2, QSOX1, QTRT2, R3HDM2, RAB15, RAB17, RAB20, RAB25, RAB27B, RAB30, RAB31, RAB32, RAB37, RAB38, RAB3B, RAB3IP, RAB4A, RAB6B, RABGAP1L, RABGGTA, RAI1, RALGDS, RALGPS1, RANBP1, RAP1GAP2, RAPGEF1, RARG, RASAL2, RASD1, RASGEF1B, RASGRF1, RASGRF2, RASGRP1, RASL10B, RASL11A, RASSF3, RASSF4, RASSF5, RASSF6, RASSF7, RAVER2, RBBP8NL, RBM38, RBM44, RBP2, RBP4, RCAN1, RCAN3, RCBTB1, RCBTB2, RCSD1, RDH16, RDX, REEP6, REL, RERE, RFFL, RFK, RFLNB, RFTN1, RGL1, RGN, RGS12, RGS16, RHBDD2, RHBDL1, RHBDL2, RHBDL3, RHOBTB2, RHOBTB3, RHOU, RHPN2, RIC8B, RIGI, RIPK4, RIPOR1, RMDN2, RNASE1, RNASE12, RNASET2, RND1, RND3, RNF103, RNF222, RNF34, RNF43, ROBO2, ROGDI, ROM1, ROR2, RORA, RPH3AL, RPP25, RPS6KA5, RPS6KB2, RPUSD2, RRAD, RRAGD, RRH, RRP8, RRS1, RSPH6A, RSPO3, RSU1, RTKN, RTKN2, RTN2, RUNDC3B, RUNX1, RUSC2, S100A10, S100A11, S100A2, S1PR1, S1PR5, SACK1C, SACS, SALL1, SAMD10, SAMD4A, SAMD8, SAPCD2, SAT1, SATB1, SBSN, SCAF4, SCARF2, SCIN, SCN11A, SCUBE1, SCUBE2, SCUBE3, SCYL2, SDC4, SDR39U1, SDR9C7, SEC31B, SECTM1, SELENOI, SELENOM, SELENOP, SELPLG, SEMA3G, SEMA4B, SEMA4D, SEMA4F, SEMA5A, SEMA7A, SERINC2, SERINC3, SERPINB1, SERPINB5, SERPINB6, SERPIND1, SERPINE1, SERPINE2, SERPINF2, SERPING1, SESN2, SESN3, SETD1B, SETD9, SETDB2, SEZ6L2, SFN, SFRP1, SFT2D2, SFXN1, SGCG, SGF29, SGMS1, SGPL1, SGSM2, SH2D3A, SH3BGRL, SH3BGRL3, SH3BP1, SH3GL1, SH3PXD2B, SH3RF1, SH3RF2, SH3YL1, SHB, SHISA2, SHISA3, SHISA4, SHISA5, SHLD2, SHMT1, SIAH1, SIDT2, SIGIRR, SKIDA1, SLC10A4, SLC13A5, SLC15A1, SLC15A2, SLC16A1, SLC16A10, SLC16A11, SLC16A5, SLC16A6, SLC16A9, SLC17A8, SLC18B1, SLC19A1, SLC1A1, SLC22A15, SLC22A23, SLC23A1, SLC24A4, SLC25A22, SLC25A24, SLC25A27, SLC25A30, SLC25A35, SLC25A37, SLC25A42, SLC25A47, SLC26A1, SLC26A11, SLC26A3, SLC26A4, SLC26A6, SLC27A5, SLC27A6, SLC28A3, SLC29A3, SLC2A12, SLC2A13, SLC2A2, SLC2A3, SLC2A5, SLC2A6, SLC2A8, SLC30A1, SLC30A2, SLC30A3, SLC31A1, SLC35F2, SLC35G1, SLC35G2, SLC36A2, SLC36A3, SLC37A2, SLC38A2, SLC38A5, SLC39A14, SLC39A2, SLC39A5, SLC39A6, SLC41A1, SLC41A2, SLC43A3, SLC44A2, SLC44A4, SLC45A3, SLC46A2, SLC4A3, SLC4A9, SLC52A3, SLC5A5, SLC66A1, SLC66A2, SLC66A3, SLC6A19, SLC7A11, SLC7A3, SLC7A4, SLC7A6, SLC8A1, SLC9A1, SLC9A2, SLC9A3, SLCO2A1, SLCO2B1, SLIT3, SMAP2, SMARCA2, SMIM1, SMIM18, SMIM3, SMIM5, SMPX, SMTN, SNAI1, SNAP91, SNRK, SNRPN, SNX14, SNX25, SNX31, SNX6, SNX9, SOAT1, SOAT2, SOCS3, SOD1, SOHLH1, SORCS2, SORT1, SOWAHC, SOX15, SOX21, SOX4, SP6, SPAM1, SPARC, SPATA20, SPATS2L, SPG21, SPHK1, SPIB, SPINT2, SPNS1, SPOCK2, SPON1, SPR, SPRY1, SPSB2, SPTB, SPTBN2, SPTLC2, SPTLC3, SQLE, SRD5A1, SREBF2, SRGAP3, SRM, SSH2, SSH3, SSTR1, ST3GAL1, ST3GAL3, ST3GAL4, ST3GAL5, ST6GALNAC1, STAP2, STAR, STARD13, STARD3, STAT1, STAT5A, STAT5B, STAU2, STBD1, STEAP2, STEAP4, STK17B, STK32A, STMN2, STN1, STON1, STXBP5L, STYK1, SUCLG2, SUFU, SULF1, SULT4A1, SUSD1, SUSD2, SUSD3, SVIP, SYNE1, SYNE3, SYNJ2, SYNPO, SYNPO2, SYT14, SYT7, SYTL1, SYTL4, SYTL5, TACC1, TACSTD2, TAF4B, TAGAP, TAGLN, TAMALIN, TAMM41, TANC1, TANC2, TAS1R3, TBC1D2, TBC1D24, TBC1D4, TBC1D8B, TBC1D9, TBX2, TBX20, TBX3, TCAP, TCEAL8, TCEAL9, TCF21, TCF7, TCHH, TCOF1, TDRD7, TEAD3, TECR, TESK1, TET1, TET3, TEX13C, TEX15, TEX35, TF, TFAM, TFAP4, TFB2M, TFCP2L1, TFF1, TFPI2, TFRC, TGFB1, TGFB3, TGFBR3, TGM1, THAP9, THEM6, TIAM1, TICAM1, TIMCC, TIMP2, TIMP4, TINAGL1, TIPARP, TIPE3, TJP3, TLCD3A, TLCD4, TLE2, TLE3, TLE4, TLE5, TLN1, TM4SF4, TM7SF2, TMC6, TMC7, TMC8, TMCC2, TMCC3, TMEM109, TMEM150A, TMEM158, TMEM170B, TMEM181, TMEM184C, TMEM218, TMEM243, TMEM254, TMEM255A, TMEM268, TMEM37, TMEM38A, TMEM53, TMEM54, TMEM59, TMEM60, TMEM65, TMEM86A, TMEM92, TMIGD2, TMOD2, TMSB10, TMSB4X, TMTC1, TMUB1, TNFAIP1, TNFAIP3, TNFAIP8, TNFRSF11A, TNFRSF13C, TNFRSF21, TNFSF4, TNFSF9, TNS4, TOB1, TOM1L2, TOMM34, TP53INP1, TP53INP2, TPD52, TPK1, TPM4, TPPP3, TRAF3, TRAK1, TRAM2, TRANK1, TRERF1, TRIB1, TRIM10, TRIM15, TRIM26, TRIM27, TRIM29, TRIM3, TRIM31, TRIM40, TRIM50, TRIM59, TRIM66, TRIQK, TRNP1, TRPA1, TRPM2, TRPV4, TRPV5, TSHZ1, TSPAN1, TSPAN12, TSPAN18, TSPAN2, TSPAN9, TST, TSTD2, TTC28, TTC38, TTC39A, TTC39B, TTC39C, TUB, TULP4, TUSC1, TXNIP, TYMS, TYR, UBIAD1, UBTD2, UCK2, UCP2, UGT8, UIMC1, ULK1, ULK2, ULK4, UNC13B, UNC13D, UNC5A, UNC5B, UNC5D, UNC93A, UNC93B1, UPK3BL2, UPP1, URB1, URI1, UROC1, USP2, USP20, USP27X, USP46, USPL1, UST, UTF1, UTP3, UTP4, UVSSA, VAMP8, VASN, VAV2, VCL, VEGFA, VGF, VGLL1, VGLL3, VIM, VPS37C, VSIG10L, VWA1, VWA5A, VWA7, WDR3, WDR35, WDTC1, WEE1, WFDC1, WNT3A, WNT4, WNT6, WNT7A, WWTR1, XKR5, XRCC2, YDJC, YIPF4, YPEL2, YPEL3, YPEL5, ZBTB16, ZBTB33, ZBTB38, ZBTB4, ZBTB45, ZBTB8B, ZC3H12C, ZC3H6, ZCCHC24, ZDBF2, ZDHHC1, ZDHHC18, ZDHHC2, ZFP36, ZFP36L2, ZFPM1, ZFYVE1, ZGRF1, ZHX2, ZMIZ1, ZNF134, ZNF135, ZNF146, ZNF217, ZNF296, ZNF311, ZNF316, ZNF319, ZNF385A, ZNF594, ZNF608, ZNF664, ZNF703, ZNF704, ZNF711, ZNF740, ZNF827, ZNRF1, ZSCAN25, ZSWIM4, ZYG11A, ZYX

Column: MRD-89-175-s002.xlsx-Supplemental_Table_S4-DEG
Caption: read mapping rate per library. Sequencing statistics for individual libraries are given in Table **S1**  Supporting information  Click here for additional data file
Genes (532): AASS, ABAT, ACACA, ACADSB, ACER2, ACO1, ACP5, ACSBG1, ACSL3, ACSS1, ACSS2, ACSS3, ACTN1, ACVR2B, ADA, ADCY6, ADM, ADORA2A, AFMID, AGK, AGPAT3, AGPAT5, AICDA, AKR1A1, ALAS2, ALCAM, ALDH1B1, ALDH3B1, ALDH5A1, ALDH9A1, ALK, ALOX12, AMACR, AMT, AOC2, APOB, APOC2, ARG1, ARG2, ARHGEF6, ARRB1, ARSA, ASIP, ASL, ASPNAT, ASS1, ATP12A, ATP1B3, ATP6V1C2, ATP6V1G1, AXIN2, B3GALT2, B3GNT3, BAD, BAIAP2, BCL2L1, BCL2L11, BDNF, BMP4, BMPR1B, BPGM, BTK, C1GALT1, C3AR1, CA8, CACNA1I, CACNA2D1, CACNA2D3, CACNA2D4, CACNB2, CACNG6, CADM1, CALM1, CAMK2G, CARNMT1, CASP8, CAV2, CBL, CBS, CCND1, CCND2, CCNE1, CCNE2, CD247, CD276, CD44, CD47, CD59, CD86, CD9, CD99, CDA, CDH3, CDKN1A, CDO1, CERK, CERS3, CERS4, CERS6, CHAC1, CHDH, CHKA, CHRM3, CHRM4, CHRNA3, CHRNA4, CHRNE, CLCA2, CLDN1, CLDN3, CLDN4, CLDN8, CNR2, CNTNAP2, COL11A1, COL17A1, COL27A1, COL4A1, COL4A2, COL4A5, COL9A1, COL9A2, CPE, CREB3L2, CRHR1, CRYL1, CTPS1, CXCL12, CXCL16, CYP11A1, CYP17A1, CYP19A1, CYP26A1, CYP51A1, DAPK2, DAPK3, DCTPP1, DDIT3, DDIT4, DGKD, DGKH, DHCR24, DHRS3, DHRS4, DIAPH1, DIAPH2, DLL1, DLL3, DMD, DPP4, DPYD, DSE, DUSP4, DUSP5, DUSP7, DUSP9, EDA, EDARADD, EFNA4, EFNA5, EGLN1, EGR1, ELOVL3, ELOVL6, ELOVL7, ENPP1, ENPP2, ENTPD5, ENTPD6, ENTPD8, EPAS1, ERBB3, ERBB4, ERC1, EREG, EXTL1, F11R, F2, FADS2, FAS, FASN, FECH, FGF10, FGF17, FGFR2, FHIT, FLNA, FLNB, FN1, FOXO1, FOXO3, FREM1, FUT1, FZD10, FZD4, FZD6, GABBR1, GABBR2, GABRD, GADD45A, GADD45B, GADD45G, GAL3ST1, GALC, GALK1, GALNT10, GALNT11, GALNT4, GALNTL5, GAPDHS, GCLC, GCNT3, GDF11, GDF6, GDF9, GDPD1, GFPT2, GGT6, GLA, GLI1, GLI2, GLUD1, GMDS, GMPR, GNA15, GNAI1, GNG11, GNG2, GNG4, GNG7, GNGT1, GNRH2, GPAT3, GPT2, GPX3, GPX6, GRIN1, GRIN2B, GRM5, GUSB, HACD3, HES1, HEY1, HGSNAT, HHIP, HK3, HKDC1, HSD11B2, HSD17B1, HSPA1L, HYAL1, ICA1, ICOSLG, IDS, IFNG, IGF1, IGF1R, IGF2, IGSF11, IL17B, IL1B, IL34, IL4I1, IMPA1, INPP1, INPP5A, INSR, IRS1, IRS2, ISYNA1, ITGA10, ITGA2, ITGA3, ITGA6, ITGA9, ITGAV, ITGB5, ITPK1, ITPKA, ITPKB, ITPR1, ITPR3, IVD, JUN, KCNJ15, KCNJ2, KIT, KITLG, LAMA3, LAMA5, LAMB3, LARGE2, LAT, LDHD, LDLR, LIF, LIMK2, LIPE, LPAR3, LPCAT1, LPCAT2, LPCAT3, LPCAT4, LPGAT1, LPIN1, LPL, LRP1, LRRC4B, LSS, MAGI2, MAML2, MAN1C1, MAP2K6, MAP3K13, MAP3K5, MAP3K8, MAP4K4, MAPK12, MAPK13, MBOAT2, MCAT, ME3, MEF2C, MEP1B, MGAT2, MGAT4A, MGAT5B, MGLL, MGST1, MIOX, MITF, MME, MOGAT1, MPST, MSN, MT-CO1, MT-ND4, MT-ND4L, MTHFD1L, MTHFR, MTMR2, MTMR7, MTR, MYBPC3, MYC, MYH10, MYH14, MYH9, MYL3, MYL9, MYLIP, MYLK, NAGA, NAGK, NFATC1, NOS2, NOTCH1, NOTCH3, NPC1, NPC2, NPNT, NPR1, NPY1R, NRXN1, NT5C3A, NTNG1, NUDT16, OSBPL5, OSMR, P2RX1, P2RX4, P2RX6, P2RX7, P2RY1, P4HA3, PAFAH2, PAH, PAK3, PARP1, PCK2, PDE10A, PDE11A, PDE3A, PDE3B, PDE6A, PDE7A, PDGFA, PDGFC, PDK1, PEMT, PFKFB2, PFKFB3, PFKL, PGM1, PGM2, PHOSPHO1, PI4K2A, PIGH, PIGY, PIK3AP1, PIK3C2B, PIM1, PIM2, PLA2G12B, PLA2G4F, PLA2G7, PLAAT3, PLB1, PLCB1, PLD1, PLD2, PLPP1, PLPP2, PNP, PNPLA3, PPARD, PPARG, PPP1R12C, PPP2R5A, PPP3CB, PPT1, PRDX6, PRKCB, PRKG1, PRLR, PRUNE1, PTCH1, PTGER4, PTGS2, PTH1R, PYGL, PYGM, QDPR, RAB27B, RALGDS, RAPGEF1, RASGRF1, RASGRF2, RASGRP1, RASSF5, RDH16, RDX, RFK, RGN, RIGI, RORA, RPS6KA5, RPS6KB2, RUNX1, S1PR1, S1PR5, SAT1, SCIN, SDC4, SELENOI, SELPLG, SERPINE1, SGCG, SGMS1, SGPL1, SHMT1, SLC15A1, SLC16A10, SLC1A1, SLC26A3, SLC27A5, SLC27A6, SLC38A2, SLC6A19, SLC8A1, SLC9A3, SOAT1, SOAT2, SORT1, SPAM1, SPHK1, SPR, SPTLC2, SPTLC3, SQLE, SRM, SSH2, SSH3, SSTR1, ST3GAL1, ST3GAL3, ST3GAL4, ST3GAL5, ST6GALNAC1, STAR, STARD3, STAT1, STAT5A, STAT5B, SUCLG2, SUFU, SYNJ2, TCF7, TECR, TFRC, TGFB1, TGFB3, TIAM1, TICAM1, TLN1, TM7SF2, TMSB4X, TNFAIP3, TNFRSF11A, TNFRSF13C, TNFRSF21, TNFSF4, TNFSF9, TPK1, TPM4, TRAF3, TST, TYMS, TYR, UCK2, UGT8, UPP1, UROC1, VAV2, VCL, VEGFA, WNT3A, WNT4, WNT6, WNT7A, ZBTB16, ZYX
